Paper: PMC8043114 (part 1 of 2)
Source: Rummagene, which extracts columns of genes from supplementary tables. Genes are given as human symbols even where the study used another organism, and not in the table's order.

Column: Table_8.xlsx-Differentially_expressed_G_P-Differentially_expressed
Caption: of genes contained in the transcriptomics platform, together with the differentially expressed genes ( **Supplementary Table S8**)  Transcriptomic data. The file contains: (I) the results of the expression profiling of B-cell subsets sorted from human tonsils on Affymetrix Human Exon 1.0 ST arrays (raw data deposited at NCBI’s Gene Expression Omnibus database, GSE69033) after calculating the mean expression values (6 biological replicates) for each B-cell subset (naive B-cells, centroblasts, centrocytes, memory B-cells and plasma cells). The presence/absence of each gene displayed on the array in the proteomic analysis is also indicated. (II) The significant genes (ANOVA p-value < 0.05) detected after pair-wise comparisons of B-cell subpopulations. 1 means “significant differences”, 0 means “no significant differences”. (III) Lists of proteins, genes and their combination which have shown significant differences in the ANOVA test (p-value<0.05)  Click here for additional data file
Genes (199): EIF4A3 YWHAH SAR1A SLC25A5 SLC25A4 TRNAU1AP DDX39A ANP32E MRPS31 ANP32B HVCN1 RCOR1 POLD3 NANS RFC3 PKM DOCK10 RUVBL1 CISD2 FANCI CYRIA PARP1 FCRLA CSK MS4A1 RPL35A LASP1 DPYSL2 EZR ADA GMPS STMN1 RBMX PARVG CHRAC1 YBX3 RPL23A NIBAN1 RRM2 VRK1 TMED8 EZH2 DARS1 CFAP20 ARHGEF7 RAB3GAP2 PSMC3 AARS1 PCK2 CDK1 KHDRBS1 AIFM1 MCM2 STRAP MAP4K1 DSTN WDR1 MSH6 LBR CPNE3 DGKA SH3KBP1 MAT2A MGST3 BIRC5 MAP4K4 CAPG HTATSF1 OXCT1 GART LGALS1 CLTC ACADM KLHL6 CD74 PTBP1 SLC1A4 CNPY3 PSMD14 TPK1 IRF8 SHMT2 NCAPG HSPA1L CCT3 EYA3 TCEA1 PSMD12 LIG1 IDE DDX5 CTSH CALR YARS1 GOT1 PSMD6 SYNCRIP FERMT3 MACROH2A1 TCL1A VTA1 SAE1 TOP2A RBBP4 SUMF2 TUBA1B HLA-DOA PAPSS1 DNMT1 GSTP1 PLCG2 TERF2 CAB39 RPL18 PDIA4 GRHPR RFC4 DCTD POLDIP3 NEIL1 CAPRIN1 PTK2 NCAPH NCAPD2 GATAD2A PHGDH EHD4 MSH2 SMC2 CHAF1B HNRNPM ATXN10 UGP2 ATP5F1C HDGF ESYT1 CUL3 HAT1 ORMDL1 NAP1L4 RRAS2 HCK MCM7 PRDX3 NUP37 RCC2 CASP1 ASF1B SMC4 TMPO BLK RAB11A SLC2A1 CTPS1 VAV1 CENPM SUB1 HLA-A CAND1 GINS3 H1-3 RFC2 EVL PRMT1 VIM CFL2 IGF2BP3 UBE2C SMARCA4 TRAF3IP3 KPNA2 TFRC CD44 HNRNPR PSMB7 MTCH2 YEATS4 DNAJC7 STAMBPL1 FKBP5 TUBB2A CD53 SRSF5 DYNLL1 RRM1 SAMHD1 LDHA THEMIS2 MZB1 RCC1 MCM4 TAPBP CCT5 TUBA1A MCM6 S100A6 GOT2 PDCD4 RPL5

Column: Table_8.xlsx-Differentially_expressed_G_P-Unnamed_1
Genes (2447): ARHGAP11A STK10 RALA TNFSF13B HAUS8 TMEM268 UGT2B28 CPSF2 ASAP3 RCBTB2 ZNF397 KIF11 LAIR1 OAZ2 CEP135 TBC1D32 KIF18B ARB2A SLC1A1 MAP3K7CL MAP2K1 ZNF706 SDR39U1 RPS10 ESF1 DHX8 CAMK2D MOB3B RELL1 LRRC59 SLK FBH1 GALNT10 MTA3 CFL1 UBE2A SH3BP2 CD6 CHI3L2 SLBP LDB1 KCNIP2 CENPN IL4R STAT4 PACSIN1 FER SYT11 ARHGAP10 CCDC88A ERI2 CCDC117 MIEF1 RAD17 GMCL1 CSTF3 TRAF4 PSAT1 APOL3 CHEK1 FANCB SNX9 PARN CNTROB RRP9 USP28 SLC41A1 ITM2B CLEC17A ABCA5 MBOAT1 PEG10 DNAH1 RAD23B OR11L1 TDRD3 DBI GPR65 B4GALT6 SERPINB6 SOX5 RDX ATP8A1 CLHC1 OAS3 CTSB CCDC18 TSPAN5 IQSEC1 MYOM1 PTPN11 CCDC6 SARAF ATG16L2 IKBKB ACP5 ASB14 NSRP1 PPFIA1 CDK19 KIF18A ST3GAL1 ECHDC1 TLK1 ZGRF1 LTBP1 PRKD2 ST3GAL5 SMAGP TAPT1 ZEB2 GCHFR ZNF567 BHLHE40 MIXL1 PGAM2 POLK NOTCH1 RSAD2 EIF4ENIF1 FAN1 CEP120 ZBTB10 CKAP5 RAB3GAP1 KIF22 CD40 NLK RMND5A ZNF181 DIAPH3 LEPROTL1 SEH1L IRAK3 IPO5 PIGN HMGB3 TAF1B MPHOSPH8 CDKN2AIP JADE1 NDFIP1 MYO1B ARL3 ADD2 MBD6 ZNF101 CCDC171 CPAP PLOD1 E2F7 TKT VNN2 AKNA TSN ODC1 CEP70 ESYT2 TIMP2 COCH EFCAB13 LAMC1 ZNF830 MBIP HMGXB4 TGFBR2 MYLIP KIF2C LSS CCDC43 DPH5 BTG3 IRF4 TNR FBXO43 GPSM2 DRC3 PRICKLE1 STX2 MARCHF1 NOL8 ZBTB25 STT3A TYMS CLEC2B CLIP2 MAP2 FKBP14 RFC1 GOLPH3L TSPYL2 ZFP36 FNBP1L TMEM14A TMEM273 RNF11 HTR3A BLZF1 SLC9B1 FGD2 SLC30A5 DGCR8 GNPTAB SLCO3A1 E2F2 CPA3 SCLT1 CHUK ZDHHC2 CEP85 PXDC1 CCDC69 FYRD1 RNF213 PPP2R5C LRRC37A3 MGAT4A WSB1 HERC5 WDR55 ZNF215 E2F1 SCAMP5 CORO1C MAP3K20 CREBRF ACSM1 SLC4A8 RALB CTSC CCNL2 TMT1A SUV39H2 PDE4B ABAT SETD7 ACYP2 GNPDA1 IARS2 TTC3 CENPH CD1A BTN2A1 APP CSF2RB GANC RPTOR EBI3 EML5 FCGR2B GAB3 NFYB STRN3 IFITM2 L3MBTL3 ZNF578 KRT222 WDR6 SKA3 PRKCA SUN1 COX11 CARMIL1 GALNT6 BCL11A OSTN CKAP2 SCARB1 PTPRS H1-2 CLNK BARD1 LPIN2 SGO2 CCDC62 ACP3 NMT2 ADGRE5 HSD17B4 DCPH1 NIPSNAP3B SHISAL2A TCP11L1 BACH2 GTF2A1 RAPH1 IQGAP3 KLHL23 HHAT ADPRH AASS ETV6 DUSP22 ATPAF1 ZNF106 GAS2L3 ZNF263 CAMP LUC7L AFF2 ANKAR MAP3K1 NT5C3A ELOVL5 SUPT3H NLRC5 CPM OR52N4 MCAT EEIG1 TMSB15A PECR ITPR3 RCCD1 PEA15 HSBP1 NFIL3 WWC3 NEDD9 HASPIN BRI3BP BCR SYNE2 PRC1 UBE2J1 PRKRA STK40 BCL6 EPHB6 TSPYL1 HRK PTGS1 RBMS1 SLC30A7 EXT1 GBP1 SACS TPGS2 FAM111B XPO6 ARHGAP5 DNMBP APIP PSAP GNA13 CCDC32 CCDC150 SACK1D L3MBTL4 TPST1 MLKL STIL METTL17 FRY MELK JAM3 GZMA TRAF5 NR4A2 NSMAF NDRG1 SH3BGRL3 ADPRM SGPP1 LAP3 SLC38A2 TAF2 EIF3I SCRN1 GMFG DNAJC5B HLA-DMB ADCY3 PKNOX1 NDC1 CLGN ZC2HC1B CUBN SMPD2 TWSG1 ZNF300 BORA RPA1 PDE8A XAF1 KMT5A BAZ2A ANKRD26 ZNF385B PPFIBP2 SH3YL1 MTARC2 GFPT1 C5 PLAGL1 OSGEPL1 LY6E TJP2 RECQL5 CD47 PXDN ACTR10 PLEKHA2 SCMH1 MRFAP1 GAB2 PCED1A PARP2 MND1 GABPB2 EXOC6B PRKACB RUNDC1 NFKBIA CCDC15 EFCAB5 ENTPD1 ATP6V0A2 MET STEAP1B P2RX1 PCSK7 ETHE1 POLA1 CCDC50 KIF20B TOR3A DEPDC1B FAM76B NEK4 SERINC2 SSBP2 GCSAM PCMTD1 RPRD1B DENND1B SMAD2 ARID3B PNRC1 DDX60 JARID2 ANK3 ARMCX3 NIP7 ZNF26 GYPE UBE2K ARSB MASTL VKORC1L1 ANKRD44 FYB1 GINM1 BMAL2 MBOAT2 SCAPER EXO1 SHISA5 H3C4 ASB2 ARPC5 IGLL5 CHIC2 TXLNG SENP1 PIM1 CLOCK COPS3 TMEM63A UBR5 NCAPG2 KIF20A FGR FOXM1 ARRB2 ZNF813 KIF21B CCNF IL24 KIF2A TGFB1 ENTR1 SLC35F2 IFT81 KIAA0040 GLIPR1 TCTN2 BFSP2 HMOX1 CDCA7 USP15 HMGN1 LCP2 COG4 CEP97 MTFR2 NUCB2 SMAD5 C3orf52 ZNF224 CCDC122 POLA2 TDP2 FAM234B DAP ZC2HC1A RNFT2 RPS6KA3 CENPW SLC38A11 FBXO10 ENO2 TNFRSF10A ITGAL TCF19 CLIP4 APLP2 TRIP13 WAPL TAGLN COMMD4 TDRKH ATP5MG ZNF391 PIGL YEATS2 C17orf67 STXBP6 IL10RB PARP9 SPA17 COQ2 DHRS9 ZNF827 SAV1 NSMCE1 NCSTN HSDL2 PPP4R1 RNF19B AKT3 EBF1 GKAP1 LBH DTL PPP1R16B RBM15 ZNF726 BTN3A1 TBC1D22A UBE2E1 SPDL1 RORA DPH7 C4orf46 ZWILCH SLC24A5 UBA2 SPG21 RIN3 ZNF280D DPP3 TNFRSF10B ZKSCAN5 CHMP7 GINS2 TENT5A HM13 NR3C1 ZBTB40 DTYMK UBE2T DBNL TFEC RAD51C GK5 TM9SF2 TET2 NEXN HFE INTS14 PCMT1 CHPT1 TTC12 KNSTRN PIP RALBP1 ISCU LENG8 DNAJC10 RAD21 ZC4H2 TBL1X NPHP1 STX4 CEP55 ARSD SERPINA12 MPHOSPH9 RHOBTB2 DIP2B DTX3L MBNL2 PMEPA1 DISP1 NEMP1 PM20D2 BCL2A1 VPS36 PLP2 DCUN1D4 ABHD3 ANKMY1 USP12 ZNF566 VCF2 MXD1 PHC1 SAMD15 NUAK2 PPP1CC ALAS1 DCAF12 LACC1 MMUT SYBU CUX1 TGFB3 TTC31 DGKG LRIG1 TMEM71 QSOX2 BTN3A2 TBC1D1 RTP4 GGH ARAP2 GBE1 MROH8 USP3 BTD RAP2A CBLB PRR11 MFGE8 DHX32 ZNF154 FAM107B STAG3 AHR CPED1 KBTBD8 STRADB IL2RG FBXO22 EEPD1 CRIM1 KIF23 LMNB1 LRCH3 CLSPN CCNG1 RRP1 IFNGR2 HOMER1 SLC9B2 H2AJ PHACTR2 IMP4 C1orf115 C1orf56 CAMSAP2 JUN PAG1 RHOBTB3 MYRIP DEDD2 VWA5A ITM2A PCED1B PLIN3 SLC25A40 PIK3IP1 GBP5 RILPL2 GPR132 ZBTB14 CDC14A POLQ H1-4 PLEKHO1 IL6ST RWDD2B NIPAL2 RPL39L SMAD3 GRB2 RUFY3 FAM117B RTN3 RRP15 GTF3C2 SIGLEC10 TOR1B RAPGEF1 CYCS MAPK1IP1L INIP AFF1 PALLD LYRM1 TEX9 ALYREF ABRACL RTL8B IFIT3 CPNE5 CELF2 SORL1 TCTN1 ACTA2 TESK1 LRR1 PANK2 ENDOD1 PARP3 NOP53 MIS18A LRCH1 ZNF274 IFIT1 CNIH1 LIN54 PRKAA1 ACTR8 CCDC126 RPS12 ZNF84 NIPAL4 CENPI WDR19 TJAP1 ZNF480 GPR155 SLC25A28 PHF1 PARPBP GRAMD1C FEZ1 ATP1B3 ASXL1 PTTG1 ZNF384 LMO7 DPYD UBE3A SPC24 FAS WDSUB1 TNFRSF13B CDC42SE1 NSA2 EXD2 RRP36 MOXD1 ABCC5 DUSP16 UNC93B1 ADD1 GINS4 GDPD1 GPR82 COA4 TFDP1 LPAR5 FBXO16 NUDT15 TNIK BRMS1L FKBP15 NOD1 CDC20 SAMD4B ASB13 COL19A1 DSN1 UGGT1 TUBGCP3 CENPA MX2 HERC4 CRYBA1 TTC14 TTC21A POLE2 PTPN18 CTNNA1 TMX1 MAML2 TRIM56 UBFD1 NUDT17 USP49 IFNAR1 PTPN6 RASGRF1 U2AF1 AAMDC GRAMD1B PDK3 NCAPD3 LILRA5 CHP1 CLSTN1 MCTS1 ATP1A1 SNRNP25 TIPRL RAD51AP1 ADARB1 RYK PAXIP1 CIITA RNF149 LSM14A MIA3 CWF19L2 ANXA4 RIC8B MTMR14 ING3 SLC15A3 IL7 HADH ARHGAP44 CDC25C KDM3A PLEKHA1 ABHD6 LARP4B CEP128 PYROXD2 MYH3 SLC31A1 HHEX VPS35 EFHC1 PRKAR2B STT3B L3HYPDH IFT52 PPM1M RBBP7 RBIS USP13 SKP2 TPX2 EML4 ZNF568 RBBP8 KHDRBS2 MED12 ARL4C NLRP4 ASRGL1 CHST11 ZFP2 SIDT1 ZNF169 CRTAM OGDH IDS ATP5PF SPRY1 ZNF558 TMSB10 KANK1 TNNT3 CCND2 ARAP1 FCRL5 HSPA1A NDUFB3 THG1L MSMO1 DPEP2 TBC1D20 TAGAP TOB1 HINT3 BIK ADAM19 MRPL27 ACY3 MPZL1 PTPN12 PNISR HERC6 SPATA20 ACBD5 TENT5C CENPU PLEKHG7 PDE7B PGGHG CRHBP RALGAPA2 DUSP6 NEMF CD244 MYL6B CDC5L VGLL4 PSMA8 TXNDC16 N4BP2L1 INTS7 CETN2 GALNT11 TARS3 CHD1 STX11 CALCOCO2 PHACTR1 LGALS8 DGLUCY UST TANC2 SLC35D2 TMEM116 DNER PTPN4 PAICS NAPG DEF6 THRA PDZD11 SETD1B SMYD3 NIPA2 TEP1 LUZP1 ELP4 NAAA UBAP2 JUNB CKAP2L RRM2 CD1D TBC1D4 ACTL6A SLC2A5 ASF1A ZNF32 SLC30A1 SF3B3 SERP2 TMEM192 C12orf42 MAN2B1 XYLT1 TSPAN13 DZIP3 ACO1 NUP58 ZCCHC10 DMC1 PPM1A SPATS2 ALDH9A1 GSTA4 SIK3 SGMS1 DLG3 ZBTB24 SIAH2 SEC24D MAN2A2 PLK4 ITGAM USP39 CXCR4 BMP3 HAVCR2 CUL9 ZNF354B CAPN2 TMEM97 CCP110 DTWD2 SYK ZMIZ1 COQ5 SOS1 PKD2 RIC3 ACTN2 ATP8B2 TMX4 BTN2A2 CENPK TNRC6C PKIG DNPEP PDLIM1 NDFIP2 FBXO30 LDOC1 DONSON ZCCHC18 RIGI GCLC ANLN ITGB1 RALGPS2 SYNGR2 NUDT12 PBK KTN1 MTMR2 RFWD3 TUT7 FCRL2 METAP1D MTMR12 HIPK2 EGR2 ATG4A ITPKB PIP5K1B RAD51 RPS6KA5 AIG1 SLC23A2 NCBP1 CD96 CD80 ENTPD6 PPIG ERI1 H2BC11 LILRA4 AKAP6 OCM DAAM1 NETO1 UBL3 DCLRE1A PPP5C TRUB1 SHCBP1 RPAP3 MORF4L2 KIF14 LMO4 UNC50 CEBPG CTPS2 TFEB GPAM ZNF112 ATF5 DTX1 PRPSAP1 CAMK2B SH3RF1 TOPBP1 LNPK ENG APOLD1 FMO5 STK17A NDEL1 ATP6V0E1 SPC25 HEXIM1 MORC3 ABCG1 XRCC4 HNRNPDL MFHAS1 PHAX LARGE1 ADPGK KMO CLMN GLT8D1 ILF3 KIF1C BUB1 KATNAL1 SERF2 DGKH TMC6 GPATCH4 ARHGAP15 RMI1 SLC11A2 RASSF6 IRF2BP2 RGS16 CR1 PMCH SP110 ITGB7 KATNAL2 STAT1 SNX11 MFAP1 RNF113A TMEM65 FAM221A SLC7A5 CDV3 KLHL5 IL18BP FAM81A DRC8 AURKB TICRR WDTC1 MCUB SLC43A3 TMBIM1 TSHZ1 ARHGAP9 CBFB ARHGAP25 SKA1 PSD4 EIF2B2 ZNF732 NAP1L2 CLK4 WDFY1 DPY19L2 CD72 PRKAG2 HJURP SPMIP4 MMADHC IL6 ITGB3BP RASL11A MAST2 KDM4C CDKN1B ZNF738 SPOCK2 HEXB PMS2 CD86 RAB11FIP1 ZNF485 TUBB2B ICOSLG TMEM50B NET1 PARP14 CASP4 IL13RA1 ANAPC15 BHLHE41 HLA-C DNAH8 SMPDL3A ZNF573 ITPRIPL2 CEP57 ICAM3 ZBP1 PTPRB GTSE1 NECAP1 TMEM263 BTNL9 TRIM69 PLEK OSBPL10 REPS2 SLC12A2 COPG1 BANK1 SESN3 CLTA SLC16A6 SETDB2 SLC9A7 RGMB ANXA2 S100A4 ABCB4 RAB31 NNT AP1AR BCL2L1 IVNS1ABP SNRPD1 CD79A SUSD3 EML6 ABI1 CDKL1 MAP3K5 FGD3 NOTCH2 CCDC34 TRAF3 MPV17L2 HP1BP3 NUDCD3 NFE2L2 PTPRO HLTF EAF2 CTNND1 DSE CDH17 KIFC1 OXR1 SPTAN1 C1GALT1 ANKLE2 RLN2 GIMAP2 POC1A ZMAT1 SNRPA1 KANSL1L PDHX OIP5 P2RY10 CLEC4A AFDN GBP3 MRPL35 LHFPL2 EED CD63 OR13A1 FZD3 ALCAM CHRNA6 ACYP1 PDE4DIP RAD54L WDR27 ACSF3 MANBA PMM1 RNF8 ST3GAL2 MYD88 ACSS1 EME1 HAUS2 CFAP36 SOCS4 RASGRP2 BICDL1 ACTR2 SQSTM1 NQO2 ROCK2 CYP39A1 NR1D2 ZSCAN9 TP53 SLC16A1 OVGP1 TMSB15B DNM2 TK1 LITAF NAP1L5 TRIM24 MYO1D C9orf40 ANKRD27 AZIN1 FGD4 CLPTM1L RBM38 LANCL1 DMXL2 GALNT14 CERKL HBP1 SETBP1 CYLD AEBP2 EIF2AK3 SCN3A LCORL SNX29 CFAP263 CCDC112 TRMT10A MOGS GNAZ ECI2 CSTA BRCA1 SAMD9L GRAP2 FAM78A ASPM PRDM15 XKRX WASF1 SLC7A7 SUSD1 BCOR ZNF804A IFI44 SLC43A1 TMC5 PIK3AP1 PHF6 CEMIP2 PDE8B CASP8 SAMSN1 LPCAT1 RETREG1 MCMBP CFAP70 TTK TXNDC11 CDC42BPB NEK2 DNMT3A CARS2 MVP NPC2 LRRN1 ODF2L TPD52 CEP112 KLF3 CD2BP2 GPR160 SLC44A2 ARHGEF1 NSD2 IFI16 NUP93 LYST TMOD2 SYVN1 PHF12 GET1 ALDH5A1 ZBTB38 LRRFIP2 MAP10 MOB1B PRKCD METTL8 FAM135A RAB29 ANTXR2 ZNFX1 H2BC13 BTBD1 PACS1 GJC1 POU4F1 FAM241A GCNT1 PARP11 ANKRD42 USP32 APOL6 LRSAM1 CDK5RAP2 NEIL3 NT5DC3 KLF12 LRRCC1 CUL7 FYTTD1 SLC10A1 TSPYL5 MME PDGFD GDF11 ZFAND4 SYTL2 PLCL2 TTC39B FXYD5 MRPS27 MPC2 MYC IL11RA SCML1 ZNF133 SCML4 PLPP5 NFKB2 SLFN13 MACF1 GLIPR2 H1-5 NADK2 IFI44L VAV2 LIN9 OSGEP SSBP3 QTRT1 ETV5 HMGA1 LIMS1 DNASE1L3 LRP10 FCRL4 PHLDB2 FLNA MYO18A LAX1 CHD3 RPL15 CENPP DERA AMPD3 NDRG2 ARHGAP12 MGME1 AURKA ADCY7 NOP16 SP140L SLC38A9 ESCO2 LPP ARRDC5 MED13L UNG CADPS CEP76 SLC25A30 MRPL22 EIF4EBP2 HERC2 ZNF90 PRPF38A SKAP1 AMZ2 KIF3A FAF1 RASGRP1 PRRG4 LIX1 DOP1B CHN2 DNA2 RABGAP1L ARHGAP24 SLC12A6 ARMC2 MCM8 H2AC21 SIDT2 CERK KCTD7 PPP2R3C RMDN1 BTN3A3 BMP7 GNPTG FMNL2 SUGP2 CDK6 HLA-DOB MFSD6 RGS9 PIP4K2A HMGN5 TERF2IP PANK1 HS3ST1 RNPC3 CRELD1 ITGAX ECHDC2 IRF3 GNG7 PSMB2 LPCAT4 GSAP OR2B6 KAT2A TOR1AIP2 HLA-DRA CARHSP1 UNC119B A4GALT TRAK2 SS18 RCL1 TACC1 ARL6 SCAF4 CASP3 ISG20 TXNRD1 NAA38 CLPX TCF3 CCNI C18orf54 RNF19A KDM1B SIGLEC5 COPS2 SLX4 SRPK2 ERICH4 JADE3 EDRF1 ERCC6L PLAAT4 ZNF550 CCDC138 PBX3 TUBG1 ZNF318 SLC14A1 FRMPD3 ILK FCHSD1 RGCC DDIT4 SEMA4A FXR1 RNASEH2A CDC6 RCSD1 PCLAF CTDSP2 DLGAP4 SLC16A2 CYSLTR1 ERP29 P2RY8 ESPL1 POU2AF1 GLYR1 SLC39A11 NOL6 ZNF233 ZCWPW1 APOD ARHGAP11B RPSA2 ELK3 PCDH9 PDE3B MYEF2 SIRPA BTBD9 LPGAT1 VAV3 PPP3CA SAMD9 G2E3 ABR PPARD GALNT1 CD46 RPL38 KCNN4 RIMKLB PSPH MTA2 KIF15 C17orf75 CENPF CMTM6 MAD2L1 SWAP70 FLACC1 SEPHS1 DRC10 KIF4A TCEAL1 MT-CO3 ZC3H7A BCAR3 CD38 ZNF135 SKA2 WEE1 POP1 SSX2IP B4GALT5 ZFP28 PHLPP1 KIF13B CERS6 MDN1 NLN TSPAN33 CLK1 ENPP3 FANCC PEX5 B2M C5orf63 CD27 ABCA6 SUV39H1 ATAD5 GFOD1 PCGF5 ACAP1 UBAP1 POMK NUDT21 RAD54B NIBAN3 MCM3 YWHAQ HYLS1 PCNT CEP41 DNAJC19 GPR174 NUP88 MICAL1 QPCT ACTG1 WDR41 MFSD1 ZNF45 BTLA QKI WDHD1 CCDC110 GHDC GPR137B RP2 NXT2 B3GALNT1 CPSF3 MARCHF3 MYADM DNPH1 SGCB SPCS3 ALG14 PTPN9 KIF1B H3C12 FCMR GBA3 STS CDYL2 ULK4 SPATA6 EHD1 SLC35E3 TIPIN TROAP SUCLA2 ESAM HPSE NUF2 ZNF677 MDFIC ATXN7L1 ARHGAP31 LRRC42 PRIM1 APBB2 SMCO4 S100A11 LMBRD1 MED12L SPIN3 HEMGN GSE1 BAIAP2L1 RAPGEF5 C12orf75 BIN2 ADGRG5 FOLR2 MTHFD2 JPT1 ABCB1 BAG3 B3GLCT RASAL3 AGPS INTS6L DYRK4 PRDX1 DHX35 ADK SRSF10 AP1G2 DPH2 SMC1B STK38L KIF3B XPNPEP1 GEN1 TARBP1 ORC6 MTSS1 OAS2 NUP62CL MPHOSPH10 ARL6IP5 ZNF724 MAP4K3 SYT17 NDC80 MCM10 PNP TSPAN3 DEF8 ZNF471 NOL9 SHROOM3 MAN1A1 CTNNAL1 XRCC2 SCAMP2 NR3C2 TRIM55 UIMC1 MZT1 DFFA ADAM17 STOX1 UHRF2 FRZB S1PR1 SEC14L1 MYB PTPN1 SLC18B1 RNF216 E2F8 LRRC57 SMC1A SYCP3 CDCA3 LCK PCCA PTPRK LOXL2 CYREN EFCAB14 GATAD1 PPP1CB IL1A MRS2 RRM2B TXLNB FOXJ2 CHD4 FUBP3 SLAMF1 CDR2 SMARCD1 SUZ12 PHF19 CASK CREM HELLS IPCEF1 CHAF1A BLMH PLXNB2 ZNF226 CCNE2 PRKCB CAST IFNGR1 CDK2 PCCB FBXO5 CDCA2 UBASH3B FUCA1 USP1 TNKS DCUN1D1 GAPT TIGAR FGL2 ZBTB4 SGPP2 ASAH1 CD79B AGBL5 ZNF420 AKAP5 UXS1 AGBL2 TIFA CREB3L2 LRRC34 TAP1 MCOLN2 TMEM41A KYNU BTG1 DENND1C PCYOX1 COL4A3 CYTH1 MNS1 KIF24 HLA-F TIMELESS MNDA ICAM1 C19orf47 CEP20 SEMA7A PYHIN1 CTSA PORCN ASPH ADAMTS6 CDC27 PWP2 SNRPC S100Z ZNF121 ATP6V1G3 DNMT3B PTS TPCN1 PTP4A3 CDCA4 MSI2 APOBEC3G GRSF1 SKP1 RTN4 HELB ATP2A2 ATP8B4 PSMC3IP KNL1 ATPSCKMT KLK1 EHMT1 KLHL8 ZCCHC7 AFMID CDK13 TCEAL9 NBN TEX10 PRPSAP2 LNX2 HYOU1 SH3BP5 EPB41 TTF2 CEP152 H4C8 DNM1L PPFIBP1 MIDEAS APMAP FAM162A SPARCL1 IRF1 CCL22 CHST15 C5orf34 BLOC1S6 CNTLN ARL6IP6 MYO1F RNF220 UCHL1 GNB1 TEX30 SPAG16 HSPA14 SPAG1 DNHD1 OXGR1 GADD45A CTC1 TALDO1 MAPDA AP1B1 AMFR FYCO1 LACTB LANCL2 DDX60L NCOA7 TSLIG1 SGK1 PXK PRKCSH EVC2 P2RY14 GSTZ1 LARGE2 KNTC1 PREX1 NEK8 MARCHF9 BPHL RASGRP3 CCR7 RAB37 KLF8 DDIAS KDM1A HAUS6 MRPL51 FBXL5 ERICH1 SLC25A27 CCND1 ATP2B4 DEPDC1 ZBTB18 PTP4A2 ERGIC1 PITPNC1 ETFRF1 RUSF1 ZNF540 DSCC1 TLE1 BRCA2 TOX EGR3 CTCFL TLE3 SDK2 PLD2 TRMT13 FAM161A PPP1R2 CHD2 ANGPTL1 SNX30 CAPRIN2 VPS13C CHAMP1 CAAP1 IL21R CXCR3 AHNAK SMC3 ZNF345 RESF1 TAF5 MSN NCR3 MLH1 DNAJB2 YPEL2 ZNF141 PLLP RREB1 NEDD1 MAML3 PDCL MTHFR TNFRSF17 BBS9 SASS6 TIAM2 IFIT2 FANCA CXCL16 BCL7A P2RX7 CD200 SLC30A4 C1orf162 IFT122 AIMP2 E2F5 MPEG1 BTK PLXNC1 HIVEP3 TMC8 CR1L MT-ND3 BTBD10 ARHGEF3 BCAP29 CIT SLC20A1 CFAP299 GMDS ATP6V0A1 TREML2 CDC45 CYB5R3 EIF4E2 SLC2A14 MITD1 H1-1 CAMK1D BCL2L12 STAT5B N4BP2L2 IL16 NCF2 CTSO SPRING1 TUBG2 OSBPL3 DRAM1 RBL1 CD9 ST14 BLM ZBED5 HSD17B11 MCTP2 TDRD7 STK33 FAM193B BCKDHB CFAP58 PDE9A KDM7A CDC25B IL27RA IPO7 NLRP1 NLRP7 SYNPO MYRFL CPXM1 CYB561A3 SYAP1 BBIP1 CEP78 SMARCD2 OGG1 TACC3 ZMIZ2 HMMR ZNF875 BCL2 HDLBP CDC42EP3 AUNIP MT-CYB WASF3 GTPBP6 PCYT1A MAX NME7 FANCD2 CSE1L PI4KB EEF2K UTRN ZBTB43 H2BC5 SLFN12L HMCES SAR1B AGGF1 NPTN MIS18BP1 IL3RA PARP12 LIMD1 CDKN2C ACO2 PUS10 SOAT1 SNX5 POLR3E PSME2 SEMA4B ANXA6 BRD8 PEAK1 WDR75 MOSPD2 VSIG1 CARS1 USP22 AKAP19 ALG13 HSD17B12 FCHO2 KCNMB4 LRRK2 NDE1 BPGM ZNF667 LMO2 KRAS RC3H2 SLC7A6 COL4A4 ANKRD11 RP9 ARHGAP18 IFIT5 DNAAF9 FKBP4 HBS1L HIRIP3 DENND11 MYH11 ZYX ENOSF1 FCRLB ZFYVE21 STRIP2 CYTH4 PGM2L1 CEPT1 SMIM20 ZNF649 PARVB P2RY12 GPR34 RSAD1 SNX2 QTMAN POU2F2 ADRB2 C1orf21 ALPK1 CENPE TMEM106C CCDC191 NPHP3 FIRRM IQGAP2 GBP4 TIMP1 ENSA MS4A14 ANP32A SP100 LYPLAL1 ITGA4 AMN1 LAT2 ATAD2 ETFA GALNT3 CCL20 PIK3C2B NLRP11 CDC7 LPCAT3 ATP6V1C2 USP36 C11orf24 PLXNA1 MYO9A FOXP1 DDAH2 PPME1 CCDC28B TLR7 DHX40 DOCK9 TNFRSF1B POLR3D SELENOW CLIP1 LMBR1L RNF141 JAK3 INCENP SLC39A8 PFDN5 CD22 THRB ECT2 APOBEC3B TRIM44 FUCA2 TNFSF8 AMY2B NABP1 THAP9 DCAF5 LRRC41 TGFBR1 PPIL6 MYBL1 CIP2A GMNN PAQR7 CRIP3 SMIM29 CMTM7 MRNIP PHF7 TBC1D9 ZBTB8A TRAIP EIF2AK1 ITK LTA4H ZYG11A ALOX5AP UTP25 BMF JAM2 DNASE2 FHOD3 CTTN STK38 CENPO JHY MOB3A SDR16C5 SSPN POLDIP2 BMPR2 DEPDC5 NEDD4L IL12RB1 GLYATL1 INVS FCER2 TET3 SPART SLC25A43 ANKRA2 LCP1 MAP3K8 DOCK11 ZPBP2 VCL MYBPC2 VPS37B PLAC8 PDE7A UCP2 AICDA NT5E PKP4 MGAT5 DYNC2H1 RPL10L PLEKHA8 DMD ADAP2 RGL2 DYRK2 CENPV NDUFC1 DCAF6 SLC44A1 SLC39A10 PLK1 TSC1 RNF10 POLE BCL2L11 STYXL1 TST NMU PRDX6 NR1D1 SGO1 FNBP4 TRIM14 AK6 ETFDH GMFB TMEM38B HDAC7 AK9 SLC2A3 GOLGA3 TTL RAB9A MTHFD1L BCAT1 CISD1 CKS1B B3GNT2 USP6NL CALHM2 ZNF367 SPRED2 ZNF790 CCSER1 TXNDC9 CRTC3 SLC41A2 ASAP1 ADAM23 ITGB2 ZDHHC14 CFAP20DC EPS15L1 PLAGL2 MFN1 MTDH STK39 MAPK10 ZNF83 KLHL24 IRAG2 ZNF583 HACD2 RTKN2 GPAT4 MAP7D3 OPN3 CENPL PATJ UBR7 TPP1 ZWINT CCR5 CBX7 OSBPL9 SLC25A20 KLHL3 GPR183 ARL6IP1 VEZF1 MYO1C ALDH7A1 SETX CETN3 DRAM2 STIM2 TSG101 RUNX3 CCNE1 ORC1 ZNF331 MKNK2 RPL12 CD55 MUC20 ALOX5 OTULIN DNASE1 DENND10 CDKN1A DRC11 PATL2 ZBED2 BCS1L BRIP1 SPINK2 ZNF248 ZNF730 BRWD1 POLH SGCE ZFP36L1 H2AZ1 PFKM KCNN3 STX3 STAT6 HFM1 CAMK4 VCPIP1 RIMS2 IFIH1 OAS1 SYPL1 PRDM1 FAM184A GAB1 UBA7 GABBR1 EDEM1 GCNT2 LRRK1 RNF13 IFT57 SIPA1 R3HDM1 ATP1B1 TRERF1 MXI1 LMNB2 EHBP1 NCALD IL2RA GRK5 PFKFB3 PELI1 TMEM106A RRBP1 NT5C2 ABCD2 JAZF1 MAGED1 CASP10 ABHD17B ARPC5L ATXN1 EPS15 LIMA1 RNF130 AKAP7 SIGLEC6 ZMYND11 VEZT CFAP251 ZNF70 CEP104 GBP2 GINS1 C1orf146 MMS22L RIOX2 SMC6 PIK3R5 PLCB2 TASOR2 LHFPL6 MDM2 PIH1D2 DEXI UGGT2 NEK6 RNF144B POU6F1 HEATR6 ZNF608 FNDC1 PTAFR

Column: Table_8.xlsx-Differentially_expressed_G_P-Unnamed_2
Genes (536): SRSF6 PPP1R7 ACTBL2 XRN2 PPA1 EIF3C SUPT16H MRI1 PCLAF RRP7A PRKACA MRPS16 ELOC RAP1B DOCK7 EPRS1 RPN1 RANBP1 SF3B1 HDHD3 RNASEH2B RPL27A RUVBL2 DNAJA1 HSPE1 SPTLC1 ATP5IF1 POLR1C SRSF2 NAA50 TOLLIP EEF1B2 RPLP0 OLA1 HIGD1A PPIB SRSF4 GCDH GRPEL1 SF3A2 TUBB4A FLOT1 HSP90AA1 PRKAR2A RANGAP1 RAB21 MRPL10 PRPF31 UBXN4 GTF2I IKZF3 SUGT1 COX5A ANXA7 MRPS5 DDX21 NASP RPS27L DCAF7 RBM39 UBL4A CBX3 AHSA1 EIF4A1 FH AHCY HSP90AB1 NRBP1 ERAP1 U2SURP RPS8 CYFIP1 ATP6V1A API5 HADHB EPB42 MRPL14 TBCA GDI2 DNAJA2 RPL10 GOLPH3 NDUFA13 ATAD3A MRPL4 PSMD13 ERP44 MYH9 SRSF9 STAT5A DAZAP1 FIP1L1 CNDP2 REL MAPKAP1 RNF123 RPL30 UCHL5 IDH1 PES1 CCT4 NDUFB5 SAP18 MRPL43 PSMD8 HNRNPH2 RPL11 EIF3M HNRNPH1 MAPRE1 SRPRB DOK3 PAK2 NUP160 SNX1 PPID HSPA2 RPS26 IGF2BP1 ZNF207 NAP1L1 LETM1 PRIM2 PABPC1 UFD1 RPL13 ACTR1A EIF4H SNAP91 TNPO1 BUB3 LYZ ACTR3 ALDH2 PSMB5 KARS1 BCAP31 SNRNP40 TOM1 LAMTOR3 PA2G4 HNRNPC NAA20 PAFAH1B1 HLA-B PSME3IP1 GRWD1 COPS6 NUP107 SRP72 PPP2R2A FKBP3 MECP2 TWF2 RAVER1 HSPA9 DDT JAGN1 PRLH SLC25A1 THEM4 LYN TMSB4X PPWD1 RPS3 COPZ1 UFL1 GTF2IRD2 TRAPPC2B ASNS GGA2 CIRBP G3BP1 ATP5F1B RPS2 SLC9A2 LDHAL6A POLR2C NUP54 ACAA2 RNPEP RAB7A ALDOA SMARCA5 ARL2 RGS13 ANXA1 IFT27 ELAVL1 CCT2 PDIA6 SLC22A8 TOP2B AP1G1 TOMM34 DDX6 STOML2 BCCIP GLRX3 GDI1 ZNF22 EIF3L EIF2S3B RPL18A NIPSNAP1 RPL22L1 MED22 PPP2R1A HNRNPD STAT3 GLRX5 CCT8 HSPD1 SYMPK CYFIP2 DTD2 RPL28 RPL3 ARHGAP45 HNRNPA1L2 PAXX MCM5 DHX15 MOB1A RBM10 HDDC2 RPS11 CAPZA1 CCT6B PIK3R1 DNAJC9 UBA3 PGK1 PABPC4 RPL19 VASP TRAP1 RANBP3 CPSF6 RARS1 OTUB1 HNRNPCL1 IKZF1 RBM34 NSF COL11A1 NUP62 PAX2 RPS6 XPO5 GNAI1 RPS23 FAM114A2 MESD PSMD7 HIBADH SLC25A3 MTA1 PPIH HNRNPA2B1 SET MEMO1 SSU72 NFYA DUT ACSL1 RAB2A TUBB4B PSME3 PSMC4 ARMC6 TRA2B CHMP2A FASN YWHAE TOMM40 DST TUBA4A LSM12 CKB CDC73 HPRT1 ARCN1 CLIC4 PDE6D SFXN1 MAGOHB IPO9 TUBB3 ACOT7 RPS16 IFI35 RPS3A RBM22 METAP2 WDR33 FOXRED1 SARS2 METAP1 TXNL1 RPN2 MYL6 SRSF7 LUC7L2 DTD1 PPIE VDAC2 GPKOW PRPF6 POU2F1 RPL4 NCOA5 NACA TOR1AIP1 PSPC1 FEN1 FUBP1 GCSH GAPVD1 OGA ABCE1 NFKB1 DHFR NFKBIE UQCRH TUBB SERBP1 RPL13A DDX1 NAPA MRPL48 DEK PSMC1 MYO1E PDIA3 HNRNPL ELOB PPIL3 PSMC5 BLNK CDC37 HNRNPK EEF2 SLC25A6 ACAA1 NUP35 RPL36A MAP1LC3A POLD1 PPIL1 GAPDHS PTK2B RPL7A PSMB6 PDS5B DNAJC8 NPM1 SNX6 TIMM8B FUS UBP1 YBX1 MYH10 TCP1 DYNC1H1 GAPDH HNRNPH3 ENO3 HSPA5 TIMM8A MIX23 DES SND1 ANKRD13A GIT2 ECPAS RPL37A TFCP2 DYNLT1 PCBP2 SELENOH NPLOC4 PIK3CG HNRNPF PUF60 ENPP2 RPS13 WDFY4 TIAL1 SF1 DCTN2 EEF1D XPO1 ECD INPP5D RPS28 KHSRP DDX24 KRR1 PPA2 CRLF3 EIF5 NTMT1 GRK2 SNRNP35 PCNA RPS25 HNRNPAB PSMD3 PRPF19 DCK CLINT1 SNRPD3 PCBP1 PEPD ATIC PDXK HNRNPA3 ARHGAP27 ARGLU1 HNRNPA1 DNAJB1 CPOX UBXN6 SMAP2 EIF3F HARS1 MRPS10 CDC123 THOC3 CTBP1 IARS1 LGMN PDCD5 FTO PSMD4 RPL23 FRG1 TUFM GNB4 SMCHD1 PSMD11 PMVK STAP1 PPIL2 GNL1 HTRA2 HNRNPA0 ATP6V1D HSD17B8 DDX54 MAPRE2 MYBBP1A COA3 PTPN7 SF3A3 SLC4A1 DDX17 NPM3 DLD NONO IDH3G CHORDC1 RPL35 UQCRC2 CRKL U2AF2 MPG CCT6A INA PRKDC RALY BID SEC13 SNRPB SMARCB1 TNIP2 CSDE1 CUL4B PSMC6 UBA52 ST13 BCL2L2 NUDT16 SNRNP70 MTHFD1 GGACT FDPS TIA1 ATP2A3 ATP6V1B1 PRPF8 COTL1 ALDH1B1 PRPF3 WAS RAP1A CCR6 NAT10 LSM4 ATP5F1A PLEKHO2 MRPL38 UBE2D2 NSMCE2 YPEL5 CAPZB ZMAT2 LAMP1 SNRNP200 GPX1 UBE2G1 SF3B6 RBBP5 MRPS14 IMPDH2 FABP5 ALDOC NDUFS1 TRAPPC6B RASSF2 NUP155 PAK1 SRSF11 RBM26 PRPH RPS14 SUMO1 GCN1 STIP1 ATP6V1B2 HSPA8 SH3BP1 TMOD3 ANXA11 PTMA
